Source: Rummagene, which extracts columns of genes from supplementary tables. Genes are given as human symbols even where the study used another organism, and not in the table's order.

Genes (302): TFB2M, MRPL18, EIF4G2, RPS3A, MRPL42, FASTKD3, STN1, DDX5, DZIP3, TSLIG3B, EIF3M, RPUSD4, PRIM1, RBM45, EIF3E, TDRD7, EEF1AKMT2, EMG1, PPWD1, DDX21, DNTTIP2, TRIT1, SMAD1, PARS2, MRPL39, NOL8, DDX60L, RNMT, NOC3L, CEBPZ, SWT1, MRPL1, ZNF638, MTHFSD, TRMT1L, SRBD1, RBM7, CNOT6, TFB1M, MRM2, PAPOLG, REXO2, PTGES3, METAP2, HARS2, EXOSC3, IMP3, PSMA1, HSPA8, RIOK2, SEPSECS, MFAP1, USO1, MRPL19, RNASEL, TARS3, NAA15, IFI16, METTL5, DDX52, API5, TRNT1, TXN, TRMT11, UTP14C, RPL34, ERI2, LARS1, SARNP, RPL24, RTN4, RSL1D1, RPL22, INTS6, MRPS28, BARD1, TRMT10C, UPF2, NSA2, MKRN1, RBM12B, ZCCHC7, DEK, RPL39, RBBP6, MANF, KTN1, NIFK, TSLIG3A, G3BP1, RANBP2, NQO1, IFIH1, C1QBP, THOC3, TRMT5, HSPE1, BZW2, MRPL15, FKBP3, FRG1, ZC3H15, RPL17, YWHAZ, DCAF13, PUS7, NPM1, LARP4, WDR12, PPIA, RPS15A, MRPS31, CMTR2, MRPL50, CISD2, HSPD1, CNOT8, ZCRB1, INTS7, LSM1, DNAJC2, EIF1AX, WBP4, RPP25, RPL35A, TIA1, KGD4, GSPT2, TOP1, DYNLL1, FARSB, HNRNPA1L2, SMG8, RNASEH2B, CLK1, MEX3C, EIF3J, GOLGB1, INTS2, MRPL45, SMAD9, IFIT1, HNRNPA0, MRPL35, SRFBP1, MRPL13, CLK4, LARP7, BOLL, PAPOLA, EIF2S1, WT1, RBMXL1, LCMT2, RNGTT, DUT, WDR3, IFIT2, FCF1, BCDIN3D, PRPF39, MRPL32, XPO1, NUFIP2, C2orf15, FASTKD5, GAR1, GEMIN6, LRPPRC, RPS24, IPO7, TARS1, BRCA1, MRPL48, TEFM, MRPL51, PPIL3, LSM11, KHDRBS2, STAU2, IFIT3, MRPL44, RDX, HNRNPUL2, RPS6, SNRPG, CCDC59, GTF3A, NOP58, N4BP1, MTFMT, AIMP2, RPL21, IPO11, PIWIL3, HEATR1, IFIT5, PTBP3, DCP2, TRUB1, CSTF3, PURB, PUS7L, NARS2, MRPL30, MTIF3, CWF19L2, HTATSF1, RPL23, GEMIN2, RPL26, MRPS23, ABCE1, EIF4A2, C1D, MCTS1, RRS1, SBDS, TYW3, FASTKD1, R3HCC1L, RSL24D1, MRPS10, PIH1D2, ASCC1, TFRC, RPL9, COA6, UTP3, POLR2K, PPIG, PRDX1, PHF6, HENMT1, MRPS30, GTF2E2, TYW2, CRYZ, LSM6, TRIM71, RPS23, GCFC2, ZC3HAV1, TSFM, THOC7, UTP25, RAVER2, IGF2BP3, MRPS6, RPF2, ESF1, EIF5, BRIX1, ZFC3H1, EIF2A, TRMT13, SUMO1, TRMT61B, CNOT6L, TAF9, PTCD2, POLR2G, SNRPD1, CCNT1, CDC40, RPS27L, NOL7, ZMAT3, GRSF1, HSP90AA1, NSUN6, EED, GTPBP10, ERI1, DYNC1LI1, ZNHIT6, RIGI, CPNE3, EIF2AK2, PURA, TUT4, EIF5B, UPF3B, LSM14B, SRP54, RBMS3, CPSF2, IPO5, RBM43, DIMT1, UHMK1, ADK, MPHOSPH6, SSB, DICER1, DDX60, MRPL33, BZW1, MBNL3, DDX10, PSIP1, SNIP1
Column: Table_7.xlsx-Leukemia_modules-Table_7_v1
Caption: revealed two major modules, I (303 genes) and II (394 genes) (Figure 4A and **Supplementary Table 7**)  Click here for additional data file

Genes (390): FTO, SNRNP70, SURF6, GNL1, RRP1, NOP53, ENOX1, PTCD1, RPL35, TWF2, WDR46, TSR3, PARP1, TSEN54, RPLP2, LONP1, EDC3, POLRMT, KHSRP, NOL12, FSCN1, CCDC124, VARS1, NSUN7, ZNF598, SNRNP25, TPD52L2, PRPF40B, UBTF, MTRFR, RRP12, HSPB1, CHLSN, MRPL4, RPL3, DCPS, MARK2, SKIC2, TRAP1, RPSA, CAVIN1, VARS2, MRPS26, RNASEH2C, MRPL11, SF3A1, RPS9, PKM, WDR4, CARS2, DMGDH, SERPINH1, RPS11, SNRNP200, SYMPK, SNTB2, MRPS24, RPS14, ACTN4, SNRPN, KHDRBS3, FAM32A, TRIP6, SETD1A, POP7, GRWD1, CARHSP1, FASTKD4, RBM15B, RBM42, RPL19, FASN, LAS1L, RPS12, PRRC2B, P4HB, RPL38, YBX3, HABP4, TARS2, POLR2A, NOB1, XAB2, POLR2E, MRPL10, RPL10, RPL37A, CACTIN, PIH1D1, LRP1, EIF3G, RBM23, MRPL38, RRBP1, PUF60, ESRP2, SNRPB, DGCR8, RPS3, SRPRA, EIF5A, CHD3, CLASRP, LSM7, RPL18A, RPUSD3, RPP25L, MRTO4, RNH1, TNRC6C, DHX38, IPO4, MRPS11, PCBP4, REXO1, DDX28, NOSIP, EIF2B4, SF3A2, EEF2, DHX30, GTF2F1, SIDT2, ENO1, EIF2D, INTS5, DUS3L, EXOSC4, CHERP, RNASEH2A, TBL3, TRMT1, DQX1, CCDC9B, MRPS18A, UPF1, PURG, CNOT3, PRPF31, GTPBP1, DRG2, SLC16A3, MRPL28, NSUN5, CCDC137, POLR2L, RPL37, SART1, EIF3B, TRUB2, GTPBP3, RPL32, STXBP1, CORO1A, DDX49, AARS2, ADARB2, SMG5, RPL29, ILF3, EIF3D, DALRD3, TNS1, ALYREF, EEF1D, RALY, CTU2, ARHGEF1, DAZAP1, PDCD11, PINX1, RPS29, RPS16, MRPL12, SETD1B, DHX37, RPUSD2, PRPF19, ZFP36L1, ANGEL1, SRRT, CIRBP, CSRP1, MRPL41, NELFE, NOC2L, AAR2, CCAR2, RPUSD1, RPLP0, MRPL55, PLEC, RPL13A, EDF1, RPS8, CLK3, AKAP1, APEH, TCOF1, ERAL1, APOBEC3F, CCDC9, C14orf93, MRPL17, SMG9, NUDT16L1, ELAC2, GRN, UBA1, ARHGEF28, EEFSEC, SF3B2, FARSA, U2AF1L4, RPS2, TST, SF3B5, AKAP8L, SUGP1, FLYWCH2, RPL11, RPL28, IMP4, EDC4, EIF6, MRPL2, TNPO2, BICC1, CDK9, URM1, MTG1, RPL7A, ZC3H3, ISG20, IPO13, LSM2, POLR2J, THOC6, GEMIN4, HNRNPLL, EIF5AL1, RCC2, ZNF385A, RPL13, CPSF1, DDX41, ANG, FAU, RACK1, RPS18, RRP9, H1-0, TSEN34, PLD6, RPL18, EIF3C, RPS19, RNASEK, RPL41, FASTK, ISY1, PELP1, AARS1, MRPL23, EIF3K, H1-2, DHX58, DHX16, HELZ2, RUVBL2, DNMT1, SAMD4A, CPSF4, DUS1L, MVP, IGHMBP2, MYBBP1A, KAT8, GTPBP2, SARS2, PPAN, GEMIN8, NOC4L, RRP7A, PUSL1, INTS1, RPLP1, TUFM, RPL10A, RBM19, TCF20, WDR83, RPS10, PPRC1, CNP, TDRD9, SUPT5H, WDR6, RBM10, QTRT1, MRM3, EIF4G1, DDX39A, TRMT61A, MRPL54, PCBP3, POLDIP3, POLR2H, RPS15, AGO2, RPL36, RPS26, TARBP2, C1orf35, MIF4GD, FLNA, PES1, DZIP1L, GNL3L, PABPC4, RBM38, TRPT1, SAMD4B, REXO4, PUS1, UBA52, HDLBP, ZYX, SNRPD2, POLR2I, BST2, H4C8, TUT1, USP36, MRPS2, CTNNA1, FTSJ1, SCAF1, DDX54, H1-5, MRPS12, RPL8, HEXIM2, ZMAT5, FTSJ3, USB1, RPS21, NAT10, DDX51, MOV10, PQBP1, PRPF6, NOL6, BYSL, NHP2, BOP1, TRMT2A, LSM10, PSMD4, ATXN2L, TRMT44, RAVER1, MRPS34, RPS28, SNRPC, U2AF2, KRI1, INTS11, EXOSC5, PTBP1, SLC3A2, CD2BP2, PHRF1, SNRPA, FBL, RPS5, PRRC2A, GAPDH, CTIF, APEX1, MRPL14, NAA38, ESS2, DXO, MEPCE, MRPS18B, RCC1L, MDH2, RNF113A, NPM3
Column: Table_7.xlsx-Leukemia_modules-Unnamed_1
Caption: revealed two major modules, I (303 genes) and II (394 genes) (Figure 4A and **Supplementary Table 7**)  Click here for additional data file

Genes (205): ADK, RPS6, MAEL, PARP1, RPL13, DUT, TRMT10A, PDCD11, IPO5, GRWD1, RNASEH2C, ERI3, KNOP1, HNRNPAB, RPS2, AEN, EZH2, RPS5, MEPCE, WDR46, PCBP3, ERAL1, POLR1E, RPS20, TRIP6, AFF3, AFF2, AKAP1, TRMU, CCDC86, PRPF40B, MRPL37, LSM7, RPUSD2, APEX1, PPRC1, SERPINH1, PEG10, SNRPD2, RRP9, BICC1, NOB1, PELP1, RPS21, PPIH, SNRPF, TSEN54, POLR2D, C1QBP, NPM3, PDIA3, ELAC2, PIH1D2, LSM2, MRPL2, RPL13A, ZCRB1, RPS15A, MEX3B, RUVBL2, NOP56, CALR, HMGB2, KRT18, NANOS1, H4C8, TNPO2, RPL7A, SSRP1, RCL1, SRSF2, ZNF768, NUTF2, ILF2, PUS7, DXO, RPL37A, CTU2, H1-2, TRPT1, MRPL33, ACAA2, RPS19, RAVER2, RPL24, RPLP0, MRTO4, URB2, MRPL9, RPL23A, SPATS2L, PEBP1, EEF2K, EIF4A3, POLR2I, TRAP1, RPS12, GNL1, FASN, EBNA1BP2, H1-5, RPL18A, VARS1, SNRNP25, DDX31, MYBBP1A, RUVBL1, TRNAU1AP, TRUB2, WDR6, DZIP1, PRR3, RDM1, DNMT1, PUS1, MOV10, RPL36A, MRPS2, RPL26, RPL22, HSPB1, POLR2H, KRR1, EIF3B, PES1, GTPBP3, KHSRP, ILF3, TARS2, RPS4X, TRIT1, RPL18, FKBP3, PRIM1, MRPL45, EXOSC9, MRPL4, MRPS27, PIWIL4, KHDC1, RPL14, TARBP2, EXOG, PRKRA, PRPF19, IPO13, RNASE2, RPS26, RPL27A, EXOSC1, THOC7, RPL39L, PA2G4, NXT2, RBM10, SNRPC, NAT10, SLC25A5, RPS10, RPL22L1, TDRD12, FDPS, RPL26L1, WDR5, BOP1, PRRC2A, RBPMS2, FARS2, RPL3, RPS3, ALDH6A1, FARSA, TENT5A, TDRD1, PDIA4, ALDH18A1, RPL35, MRPL11, VARS2, RPS23, DNMT3B, NME1, RPL19, RPL32, RPS24, LRRC59, MRPL52, SIDT1, SPATS2, STRBP, FSCN1, POLR2G, RNASEH2A, RNASE3, FBL, LSM5, TFRC, RPL36, RPS8, PTRH1, BZW2, KHDRBS2, RPL10A, AIMP2, CMSS1
Column: Table_5.xlsx-myeloid_diff_RBP_modules-Table_5_v1
Caption: distinct modules, I–IV, comprising 206, 273, 167 and 144 RBPs, respectively (Figures 3A–F and **Supplementary Table 5**)  Click here for additional data file

Genes (272): CSTF2, G3BP1, CRYZ, WDR3, INTS7, SNRPD1, CLNS1A, RPS17, SRSF1, POP1, FASTKD1, TNRC6C, ZCCHC7, NXF3, RRP15, ZNF473, TUT1, POLR1G, EXOSC2, SNRNP48, DDX1, DCAF13, HSPA8, TARS1, DDX24, DARS1, MRPL3, RPP40, RNASEH2B, ESF1, ADARB1, TSLIG3B, SMN1, NOL8, TRMT5, MRPS33, GSPT1, RBFOX2, ARHGEF28, TAF15, TARBP1, ABCE1, WDR4, RAN, TRMT1L, DNAAF2, WT1, MFAP1, DDX52, SMAD1, PRKDC, ZC3H12C, MKI67, EEF1B2, RRP1B, TAF9, TUT4, RPF2, GEMIN8, HSPE1, TRMT11, MTG1, UTP14A, RPS27A, COL14A1, DEK, IARS1, SF3B3, CPSF3, PDCD7, TSLIG3A, EXO1, NOP2, UTP6, SURF6, LSM11, HNRNPA1, NXT1, MRPL13, ZC3HAV1L, KPNB1, WDR12, GSPT2, ZNF239, EIF5B, HTATSF1, MRPS9, LARP4, FDXACB1, CSTF1, ERI2, NUSAP1, CISD2, MPHOSPH10, MRPL51, PRPF8, RARS1, EXOSC6, DHX32, TSEN2, EXOSC8, FRG1, MANF, CEBPZ, GAR1, NAP1L4, NOP58, EIF2B3, MRPL39, PLD6, EPRS1, XPO5, IPO11, RBM12B, DKC1, CSTF3, YARS2, ASCC1, PTCD2, PHF6, SCG3, C1orf35, HNRNPA0, RNGTT, IPO7, BRCA1, FKBP4, RPS7, PSIP1, RBFOX3, DIMT1, FARSB, METTL1, TRMT61B, MSI2, CPSF4L, GEMIN4, INTS5, MTRFR, TRIM71, SUPT16H, GNL3, RANBP17, REXO2, TRMT10C, LARS1, METAP2, LARP1B, IGF2BP2, NOL11, DDX10, RPL21, MRPL24, NARS2, TERT, TXN, HEATR1, PARS2, XPO1, PUS10, TFB1M, TTF2, NPM1, DYNLL1, HMGB1, NAA15, RPS18, NYNRIN, NOLC1, UTP14C, DCP1B, UTP20, NQO1, HSP90AA1, BARD1, FBXO17, GEMIN6, XPOT, PPIA, DZIP3, EEF1E1, ZC3H12B, MAGOHB, MTFMT, MRPL17, NOC3L, FASTKD2, GTPBP10, MRPL1, ADAT2, DDX56, HSP90AB1, NSUN6, NUCLEOLIN, NUFIP1, DROSHA, DHX33, TFB2M, EXOSC3, RPL12, SRFBP1, SHQ1, ZNHIT6, HENMT1, ERI1, GEMIN2, STAU2, SMAD9, RIOK1, EIF4E, TLR3, SNRPE, FSAF1, TYW2, URB1, HSPD1, TSFM, NAF1, TSR1, METTL2A, CSTF2T, MRPS26, MYEF2, TRUB1, YTHDC1, DDX25, CCT4, TRMT13, KHDRBS3, RANBP2, ZC3HC1, WDR75, RPSA, HLTF, SSB, GEMIN5, TDRKH, MAK16, YWHAE, INTS2, NKRF, MRPS31, RPS3A, PAIP2B, EARS2, AARS1, MEX3A, MRPL18, NIP7, RPL7, MRPL35, THOC3, SRSF12, STXBP1, GPATCH1, EIF3J, MARS2, NOP16, BRIX1, WDR36, MRPL15, BMS1, GFM2, FAM120C, MRPL42, GPATCH4, LRPPRC, PAPOLB, ZC3H8, RBM28, UTP15, MRPL50
Column: Table_5.xlsx-myeloid_diff_RBP_modules-Unnamed_1
Caption: distinct modules, I–IV, comprising 206, 273, 167 and 144 RBPs, respectively (Figures 3A–F and **Supplementary Table 5**)  Click here for additional data file

Genes (166): RNASE4, ZNFX1, RNASE6, IGHMBP2, PARP12, S100A4, ZMAT3, IFIT2, SETD7, USB1, METTL25B, AGFG1, RBM7, PTPN1, NOL3, ZNF622, ANXA2, ZMAT5, SARNP, SETD1B, REXO1, GRN, TSLIG3C, LTA4H, ZFC3H1, RBM47, RIOK3, ZFP36L1, ALKBH5, EIF4G2, EIF4E3, PTCD1, EIF4A1, DDX60L, SAMHD1, PLEC, TSEN34, SLC3A2, CLK3, CDK9, CARS1, MRPL53, POLR2J3, RNASET2, ZRSR2, EIF4E2, RNH1, PCBP1, RBMS1, CORO1A, GRB2, CLP1, AKAP8L, CKAP4, MKRN1, TES, TLR8, TENT4B, OAS3, CDC42EP4, UNKL, RPS19BP1, LGALS3, TPD52L2, ATXN1, RRBP1, LGALS1, FAM32A, LUC7L, MVP, PABPC3, YWHAZ, RNASEK, OASL, CARS2, MRPL38, ISG20, NXF1, ZFP36, UPF1, HELZ2, ZC3H12A, SRA1, DIAPH1, TCOF1, EIF1, ALKBH1, SYF2, LRP1, ATXN1L, R3HDM2, KIN, MSL3, DICER1, ZYX, TRMT6, IFIT5, ARHGEF1, PTBP3, TLR7, CLASRP, SNIP1, SLC16A3, FAM120A, RNASE8, TDRD9, FLNA, U2AF1L4, OAS1, ZNF385A, POLR2E, PKM, CTNNA1, DQX1, RNPC3, TEP1, OAS2, CPEB2, PPARGC1A, RNASE1, ENDOV, CLK4, CPNE3, QKI, TUT7, ZC3H18, RRP12, GTPBP2, CPEB3, WARS1, AGO4, LRRFIP1, ZCCHC24, GTF2E2, SAMSN1, RBM44, CCDC9, DUS2, EIF5, PSMA6, HEXIM1, KIF1C, PATL1, CSTB, SMAD7, LSM14B, SYNE1, ZC3H10, LSM10, TDRD6, RRP1, SNTB2, ANKHD1, CTIF, TMSB4X, CPEB4, ZNF106, TSNAX, CAST, L1TD1, SIDT2, SYMPK, ANG, MARK2, AHNAK, DRG2
Column: Table_5.xlsx-myeloid_diff_RBP_modules-Unnamed_2
Caption: distinct modules, I–IV, comprising 206, 273, 167 and 144 RBPs, respectively (Figures 3A–F and **Supplementary Table 5**)  Click here for additional data file

Genes (144): RPS9, RPP25L, NAA38, CPSF1, EIF5AL1, RNF113A, SNRPB, TWF2, RPS16, DCPS, TUFM, ALYREF, GEMIN7, NOL12, SUGP1, CACTIN, CHLSN, REPIN1, PUF60, PABPN1, MRPL54, SEC61B, MIF4GD, MRPL55, ZC3H3, LONP1, CCDC124, MRPL23, DDX39B, RPS15, PIH1D1, DUS1L, SF3A2, RBM42, GAPDH, MRPL12, RBM38, EIF5A, EIF6, NSUN5, RBMS3, UBA1, RPLP1, DHX37, EEFSEC, PTBP1, FAU, NUDT16L1, RPLP2, RNPS1, MAZ, NOC2L, RAVER1, WRAP53, APEH, TSR3, RRP7A, ZGPAT, MEX3C, CARHSP1, RBM19, EDF1, EEF2, DAZAP1, ENO1, TRMT61A, EDC4, EIF3K, CCDC137, ZC3H7B, SNRPA1, CHERP, PTRHD1, SND1, RALY, QTRT1, RPL8, POLR2L, RBM14, TRMT2A, PRRC2B, PPIB, HERC5, PINX1, U2AF2, PQBP1, SNRNP70, ELAPOR1, UBA52, SRRT, ACTN4, NOC4L, FASTK, TST, DHX58, DUS3L, MRPL28, AAR2, CNP, CPSF4, DDX54, MRPL41, RPS28, CD2BP2, EEF1D, GTF2F1, PUSL1, RPL28, MRPS11, RNF17, P4HB, INTS1, SF3B5, XAB2, RPL29, MDH2, RPN1, NHP2, TRMT1, POLR2J, HEXIM2, RPP21, C11orf68, DDX39A, SART1, SMG6, IPO4, SETD1A, DDX49, MRPS24, FLYWCH2, EIF3G, RPL3L, SNRPA, TOP3B, THOC6, RPUSD1, EXOSC5, SUPT5H, SARS2, SMG5, DDX41, URM1, BST2
Column: Table_5.xlsx-myeloid_diff_RBP_modules-Unnamed_3
Caption: distinct modules, I–IV, comprising 206, 273, 167 and 144 RBPs, respectively (Figures 3A–F and **Supplementary Table 5**)  Click here for additional data file

Paper: PMC6691814 (part 7 of 7)
